Paper: PMC6593073
Gene lists read by software from the paper's tables and supplementary files (Rummagene). Names were converted to human gene symbols, whatever the organism studied; row order is not kept.

Column: fcvm-06-00080.nxml--Gene
Caption: difficulty in identifying a single causative gene, particularly when accompanied by other hematological disorders [**Table 1**]  The direct genetic causes of inherited thrombocytopenia and their associated syndromesANKRD26ETV6FLI1FYBGATA1GFI1BHOXA11MECOMMPLNBEAL2RBM8ARUNX1SLFN14SRCTHPOPTPRJGALEACTIN1CYCSGNEGP1BAGPIBBGP9ITGA2BITGB3MYH9PRKACGTRPM7TPM4TUBB1WASFLNADIAPH1ABCG5 ABCG8ADAMTS13STIM1vWFORAI1MASTL
Genes (36): ADAMTS13, ANKRD26, CYCS, DIAPH1, ETV6, FLI1, FLNA, FYB1, GALE, GATA1, GFI1B, GNE, GP1BA, GP1BB, GP9, HOXA11, ITGA2B, ITGB3, MASTL, MECOM, MPL, MYH9, NBEAL2, ORAI1, PRKACG, PTPRJ, RBM8A, RUNX1, SLFN14, SRC, STIM1, THPO, TPM4, TRPM7, TUBB1, WAS
